Gene lists read by software from the paper's tables and supplementary files (Rummagene). Names were converted to human gene symbols, whatever the organism studied; row order is not kept.

Genes (5): BAX, UPK1A, HTATIP2, STMN1, RPLP0
Column: pone.0229193.s002.docx-0-Target_mRNA
Caption: using the Blast software (www.ncbi.nlm.nih.gov/BLAST). Amplicon characteristics and software information are listed in the **S2 Table**  Sequences and characteristics of qPCR amplicons.(DOCX)  Click here for additional data file

Paper: PMC7332083
